Paper: PMC11605692
Source: Rummagene, which extracts columns of genes from supplementary tables. Genes are given as human symbols even where the study used another organism, and not in the table's order.

Column: main.nxml-Table_1-Gene
Genes (13): TP53, PTEN, RB1, PALB2, NOTCH1, ATM, BRCA2, MLH1, APC, KAT5, ARID1A, PIK3R1, NF1

Column: mmc1.pdf-3-affected; mmc6.pdf-23-affected
Genes (5): LRP1B, SMG1, IKZF3, RPN1, HIRA

Column: mmc1.pdf-6-KDM2B; mmc6.pdf-26-KDM2B
Genes (10): LRP1B, NTRK3, MAP3K13, TEK, HDAC4, PTPRD, HLF, IGF1R, TMPRSS2, ARHGAP26

Column: mmc2.xlsx-samples-epigenomic_trunc_fs
Genes (9): SETD1B, TET3, PBRM1, DNMT3A, DNMT1, CHD8, TET2, ARID1A, ARID2

Column: mmc3.xlsx-Long_POG_genes_on_ecDNAs-Gene_on_ecDNA
Genes (1085): VDAC2, STXBP6, ACOX1, GMPR2, ZDHHC6, YEATS4, CTDSP2, SDC2, ZNF404, LYZ, SFPQ, NUP42, OAT, TMEM64, SYNC, FGF4, HMGCLL1, SMG8, NSD3, VCL, HOXA7, TIMM9, DHX40, GNB4, POP4, SLC7A7, TACC1, KRTAP21-2, CFAP184, FGFR1, PSMB3, KCTD14, SNF8, KHDRBS1, POLR3A, MYRFL, SLC20A2, ATP5MC1, ADCY4, GOLGA7, RNF19B, DOP1A, IRF9, CD24, TENM4, FIRRM, MTURN, KRTAP20-2, KRTAP13-3, MARCO, SERINC2, GCNT1, ZACN, MYOC, STRADA, IBTK, AMBP, PGAP3, EIF4EBP1, AAMDC, ABI3, JPH4, AXIN2, NR2E1, RBM23, AKAP1, ABRAXAS2, ATP6V1G1, LGR5, INTS2, YPEL2, ZNF217, SLC30A3, GSDMB, L3HYPDH, IDO2, DPM1, MMP21, JMJD6, KCTD7, KRTAP20-3, HDAC1, DNAJC19, GAB2, JKAMP, BSDC1, FAHD2B, ATP6V1C1, HEATR5A, ZNF639, ADK, FBXO47, SFRP1, TMEM234, HECTD1, SEPTIN4, LIMD2, FMO2, IL22, JAKMIP1, HAUS4, RIBC2, OMP, VKORC1L1, MAK16, CCNE1, IKBKB, KRTAP19-4, HACE1, USP13, KRABD4, ATP9A, MTMR4, ANKRD23, SLC7A8, RHBDF2, GRIK3, PLK2, DIPK2B, MYH7, TSPOAP1, UNK, VMP1, FBLN1, DYRK2, AANAT, LRP1, TEX48, TIAM1, LRRC3C, KRTAP19-3, NYNRIN, NFKBIZ, CHST15, RPL19, GHRL, DKK1, CCNE2, ATP2B2, CCDC39, ELOVL7, MYH6, SHMT2, CLASP1, PHOSPHO1, CYP27B1, ZFC3H1, GFRAL, B4GALNT1, IGF2BP1, STEAP1B, RALB, GPR33, EPX, G2E3, SNAP91, KRTAP11-1, GRIK2, DYNLL2, CHN2, IFNG, TBC1D14, FBF1, TRIB1, RBBP4, TTI2, HMGA2, MED1, LRRC69, CLDN17, DECR1, SEMA4D, CAPN5, GPAT4, CDK3, TAMM41, SCN4A, CSH1, MRPL38, AK2, TSN, SAMD8, TAC3, ERN1, RIPK3, FAM167B, SDR39U1, VAMP4, VSTM2B, GRIK1, CAND1, GNA13, ZNF503, RXRG, SMIM20, DUSP26, WDR11, OSGIN2, CDK20, ATG7, CAD, KRTAP19-1, EIF2B4, ORMDL3, GALR2, MDM2, HCRTR1, SLC25A32, ZNF224, CENPW, CDK12, ST6GALNAC1, CELF4, NXPH4, FOCAD, ZRANB1, RBKS, CTBP2, DGKE, GZMH, GALK1, CCN6, EYA4, INSIG2, CISD3, MIP, KRTAP19-8, SMIM5, DACT1, AGAP2, WBP2, CTSL, LIN28B, ZNF234, PDP1, MBD6, SPMIP4, JADE3, SAMD12, MRPL45, GCLC, VIRMA, CMTM5, CEP112, NEMP1, DHRS2, UNC13D, ADGRL3, IRAK2, TRIL, ESRP1, MSI2, SRCIN1, SEC63, MARCHF9, TP53INP1, HOXA11, SAV1, UBALD2, ZNF674, EDRF1, NOP9, SPRYD4, RNF31, UROS, MACF1, GIP, NAB2, PSME1, PREX1, PCP4, DUSP29, TM9SF1, FTSJ3, SOX2, PRAC2, KRTAP21-3, MGAT5B, KRTAP23-1, CDC6, KIFAP3, NDUFB5, NDUFC2-KCTD14, AATF, AGO2, BMP4, TRIQK, FADD, GTF3C2, MDP1, RTN1, TBC1D15, PRR11, SLC45A4, MTBP, EXT1, KAT6B, DLG5, APPBP2, TRIM62, CMA1, SUPT4H1, CTTN, DDX52, EEF1AKMT2, CTSG, MXRA7, SKAP2, RAD51C, FABP3, B3GNT6, FERMT2, CIBAR1, RIPK2, NIFK, CYGB, MRPL52, DDHD2, HOXB7, MTRES1, TSSK4, CRYBG1, CDCA7L, URI1, TAF2, SMIM38, SPATA31C2, DHRS1, METTL18, NOVA1, ZNF226, FOXJ1, CALCOCO2, PSME2, SALL3, PSMC5, MAP4K5, PIP4K2B, CACNB1, TSLIG1, RPS6KB1, PLAT, UBE2W, GH1, KCNMB3, CSTF2T, IL25, SLC22A17, PPM1E, ANO1, S1PR3, EVPL, THRSP, AQP11, HOXA10, ZNF223, TMEM67, PRKG1, SEC13, C8orf88, PLEKHA8, KRTAP19-5, ERLIN2, TACO1, SMARCD2, MCMBP, CKS2, TNFSF8, AFG1L, CBLN4, PCSK5, LRP10, TNFSF15, NFATC2, ADAM9, CPNE6, KRTAP15-1, C17orf78, MED13, MED30, ABCB1, GLI1, FBXL20, BEST3, ZCCHC17, GLS2, MMD, BAALC, SCPEP1, SCRIB, RAB3C, CYB5B, PPFIA1, MPO, USP32, CASC3, C14orf93, ATP9B, C1QL2, PTK2, KLHL7, PLPBP, COIL, SKAP1, F5, RPL23, TBX2, PSMD3, PHGDH, TBL1XR1, KRTAP13-2, TCIM, MMP16, HOXA9, WIPF2, DDHD1, CCDC47, PTDSS1, FMO3, CWC25, IGF2BP3, SYNRG, TBX4, DACH2, CCND1, SPIN1, BCL2L2-PABPN1, MFSD11, SLC60A2, TMEM268, MLLT3, OR4D1, TTLL6, METTL1, PLEKHF1, LETM2, MYO7A, MYEOV, ACACA, DOK5, TMEM100, KRTAP20-1, MRPL13, FGFR2, R3HDM2, RFPL4B, ZFP64, ICAM2, TRHDE, GAPT, CCDC28B, SNX3, COMTD1, PLPP5, CLNS1A, MRC2, NGFR, CACNG4, HIBADH, GAS1, FAM229B, SEC23IP, TMEM185B, AVIL, RP2, INHBE, REC8, DPP10, DNM3, POPDC3, ANKRD36, TMEM177, DCAF7, CEP162, CSHL1, LHPP, MRPL47, PUF60, PRKCA, DENND5B, TMEM248, NPVF, RNF212B, CCT2, ITGB4, AZIN1, PTPRU, MRPL33, PHB1, ALG8, PRPSAP1, RARA, LSM1, FYN, ASH2L, ZNF362, ZNF222, KRTAP19-2, ATL1, COL27A1, REM2, DCAF11, C19orf12, NFAT5, TEX2, KRTAP25-1, BABAM2, PRRX1, GORAB, MYC, INPP5F, EPOP, PEX5L, PABPN1, BAG4, ABCB4, CSMD2, HOXA5, DSCC1, FUNDC1, HOXA1, NRG1, KCNMB4, TUBD1, FNDC4, HAO2, MAP3K3, SP4, TSFM, CSF3, AP3M1, NEDD8, ADGRA2, EMC9, PREP, PRAC1, RNF157, NTMT2, RIPPLY2, NGDN, DDX5, SNX10, PDSS2, CCDC182, GPR179, KRTAP27-1, KIF12, WARS2, FMO4, TBC1D3, ORM2, LASP1, KRTAP7-1, ADGRB2, BRIP1, PRSS35, STEAP3, ZNF703, NEUROD2, THTPA, KRTAP22-1, TGM1, IQCC, TRPS1, GDF6, TADA2B, NUP107, AP4S1, MFN1, ATP23, NBN, CBLN3, PTRH2, CACNG5, TBC1D1, CNNM3, ZFHX4, C1orf105, FMO1, CFAP418, WFS1, ME1, WHRN, STAR, C17orf67, ENPP2, KIAA0232, ERBB2, TRIM65, GRPEL1, PDE4D, NFATC4, DEPDC1B, RUNX1T1, NKX6-3, USP35, TSPYL5, VTI1A, CPSF6, PPM1D, DRD5, SPHK1, PEF1, ZNF284, MARS1, MSL1, VDAC3, PLEKHA2, MARCKSL1, OR4D2, DCAF13, SNRNP40, GRIP1, JPH1, KRTAP24-1, STAU1, FGF3, TIMELESS, TTC14, PPP1R1B, VEZF1, CSE1L, BCCIP, CYB5R4, BAZ2A, BRK1, RTN4IP1, RBM12B, MIEN1, DAPK1, COL16A1, DHRS4L2, DDX18, NXNL2, CHMP4A, PPP2R2C, ACTL6A, SLC2A9, FXR1, UQCRB, KRTAP13-4, ADAM12, KDM6A, TBC1D3E, GPNMB, SAXO6, HNF1B, ANKFN1, RAP1B, ADRB3, GZMB, MRAP2, CUEDC1, TBX15, LRRC37A3, TYW1, ATP11B, HPCA, SRSF1, OSBPL3, METTL23, ADAM18, PIP4P2, POU5F1B, TLK2, EIF3I, NARS2, KHNYN, LAMA4, BCL2L2, ORM1, TM2D2, RBMS2, NPY, HMGCS2, KRTAP6-1, EPB41L5, STAT6, SEPTIN9, UNC5D, HOXA6, NR1D1, INTS8, FAM221A, ANKRD39, CEBPE, PRMT5, PIGC, DCP1B, FAM53B, RPL21, PFDN4, KRTAP19-6, POFUT3, GNGT2, RAPGEFL1, ZFHX2, PLEKHF2, LHX1, OSTM1, MYO1A, CEP95, SEC14L1, DCDC2B, CSH2, LPO, OS9, FNDC5, ADAM2, HOXB13, TEX36, TNC, KRTAP26-1, IDO1, TADA2A, KCNH6, MLLT6, ZNF155, RAD54B, BAG3, DCAF4L2, RAB21, KRTAP13-1, PNMT, MMP14, QRICH2, IFT172, CYP24A1, STARD3, HOMEZ, HSD3B2, SELP, KRTAP19-7, ERLN, SPOCD1, SDR9C7, SNX17, KPNA6, AKNA, GPR20, TPCN2, HOXA4, TRIM54, AP1G2, ZBTB8B, ZMAT4, RNF122, SAP30BP, HOXA13, CA4, TMEM54, MYO15B, AZIN2, AJUBA, HTRA4, ADAMTS2, KRTAP8-1, DEPTOR, FKBP14, TSPAN8, FANCD2OS, CPVL, MTERF3, ERCC8, RABGGTA, KIF5A, MROH9, HOXB6, EVX1, BEND3, RAB3IP, CHCT1, AP3M2, COX11, PTPRB, ADAM32, DNAH11, DUSP21, SLC6A11, FAM178B, ARHGAP23, SRSF2, PTPRR, MYOCOS, KRTAP22-2, TRAF3IP2, PGM3, CYCS, ZSCAN20, DHRS4, POPDC1, PTP4A3, SPATA31C1, SLC9A7, STK31, SHC3, ZBTB8A, HSD3B1, SPATA31E1, COL14A1, PTP4A2, ARL5C, ACKR5, SECISBP2, ARHGAP9, KCNG1, FANK1, HYCC1, SELL, PLXDC1, HOXA2, MKS1, FASLG, DDIT3, CPM, CTHRC1, PECAM1, DPY19L4, BCAS3, OXA1L, ARHGEF25, SCML4, MPV17, ZNF697, TUBE1, GINS4, PCK2, EXOC7, DENND3, LRRC10, LY96, LTO1, TSPAN31, LCK, CPQ, NRBP1, SUCO, GPN1, ZBTB39, GOT1L1, CCDC93, OTUD6B, JAZF1, ZPLD1, A3GALT2, RAPGEF5, ACSL5, SUPT7L, KRTCAP3, INTS4, STRN3, TRIM25, LTB4R2, TRA2A, PPP1R3E, TPBG, PIK3CA, GSDME, ZNF221, HNRNPA2B1, CREB5, ZNF618, KIAA0586, CCDC175, UCN, SLC6A1, PLPP4, IPO4, TBC1D3C, RAB11FIP1, KRTAP6-3, PPM1G, VHL, ST6GALNAC2, DDX42, INHBC, SPMAP1, RDH16, NACA2, GUSB, HEATR6, KRTAP21-1, GCKR, RPS24, PSMD12, SOX9, GSDMA, BRF2, DKK4, HELZ, NFE2L3, HOXA3, STAC3, THAP2, TINAGL1, TAX1BP1, CIDEB, PCTP, SKA2, TOMM7, NFATC1, NKX1-2, TEN1, STAC2, SALL4, FZD6, KAT6A, TBX18, TRIM37, SMURF2, TSHZ2, CFAP221, APOH, SELE, FSBP, ZMYM1, DCTN2, SNTB1, RFK, TENT5A, SRP68, ZNF227, NECAB1, ATG5, MTDH, TPST1, REV3L, FRS2, KLHL31, CDK4, RGS9, UBE2O, C2orf76, SCFD1, CACNA1C, INHBB, FITM1, VGLL4, ZNF45, ZNF536, METTL13, COXFA4L2, TMEM39B, IL26, RSF1, CDH17, RWDD2A, DNAJC5G, HOXB5, PHC2, ZNF512, PAK1, PRR29, ACER3, KRTAP20-4, PCGF2, KCNMB2, SLC35E3, B4GALNT2, MILR1, TINF2, POLG2, TEX14, NOG, H3-3B, ZMYM4, WIPF3, PSMB5, HOXB9, KRTAP6-2, DHX32, TRIM47, MRPS23, SLC16A10, CLTC, NHSL3, SMC1B, GRB7, ASL, HCRTR2, TPH2, PRRC2C, TFCP2L1, POLB, PTPN4, SLC26A7, CHST7, CARMIL3, MED24, ACE, SCRN1, QRSL1, PITPNC1, CBX3, ANK1, SEMA4C, FAABTP, GEM, GDPD1, THRA, DAAM1, CNOT2, LRATD2, CACNG1, PRR15, S100PBP, SMIM19, ZNF652, ZNF230, SLC4A1AP, TSSK3, HOXB8, DBI, TOM1L1, DTD2, SOCS7, TEX53, ZNF283, PRDM1, HSF5, SBDS, TCAP, GDPD4, TATDN2, GLI2, GDAP1, EEF1AKMT3, DTX3, SPATA31H1, TANC2, RABGEF1, PIP4K2C, CYB561, TCF7L2, ZPBP2, CD38, HRH1, UBE3D, LLGL2, ZNF513, LTB4R, YARS1, NDUFC2, SOBP, GPR135, CD79B, UBE2Z, TXLNA, EFS, CCDC121, CCDC126, KCTD21, BCAS1, ARFGEF2, RNFT1, EN1, KCNMA1, ELOC, KCNU1, NRL, ZMAT3, MALSU1, COCH, GH2, FGF19, NDUFAF6, ZNF92, TMEM37, MROH5, FAM229A, PRCD, SCTR, NEDD8-MDP1, IKZF3, ZNF225, RNF43, SCYL3, TMEM70, CRCP, ASCC3, RECQL5, IL6, CALB1, DUSP14, MOCS3
